Paper: PMC9001983
Source: Rummagene, which extracts columns of genes from supplementary tables. Genes are given as human symbols even where the study used another organism, and not in the table's order.

Column: DataSheet1.xlsx-Supplementary_Table_S1-Supplementary_Table_S1_aberrant_expression_genes_identified_in_the_case
Caption: Click here for additional data file
Genes (33): ACOX3 ADGRL1 AMY2A ARL2 ATP10A BOLA1 CDKN2D DCAF6 DCP1B EID3 GDF11 GHDC GPI HNRNPA1L3 IL21R KLHDC3 MIEF2 MMP19 NEIL2 NSUN6 PBDC1 PLXNA3 PUSL1 SLC5A2 SMKR1 TFB1M TMEM134 TMEM216 TUBB2A TUBB2B VMAC WDR59 ZNF841

Column: DataSheet1.xlsx-Supplementary_Table_S2-Unnamed_5
Caption: Click here for additional data file
Genes (59): ANKRD13D APOBR ARAP2 ARVCF BACE2 BCL7C CDK11B CROCC DDR1 DIP2A EEF1AKMT1 EIF4B EVA1C FAM177A1 FAM185A FKBP8 FXYD2 GARRE1 GBP3 GDAP2 GMIP GSTM4 HBA1 HBA2 HBB HBG1 HBG2 HBM HBQ1 HBZ HRH2 HSH2D IFT122 IL32 INPP5E KLF2 KRT72 KRT73 LILRB1 LILRB2 MGAM MMP25 PAXBP1 PCP2 POLR2J2 PTMA PXMP2 RAP1GAP2 RNLS SEC14L1 SETDB2 SLC43A1 SPTB TAF15 TBC1D31 TCTN1 TMEM116 TRAPPC8 XAF1
